Source: Rummagene, which extracts columns of genes from supplementary tables. Genes are given as human symbols even where the study used another organism, and not in the table's order.

Genes (252): ACTG2 FOXC1 SMPD4 ACVRL1 TOB1 HFE PDGFA TBX1 SOHLH2 UPK1A PPARG GSTA1 CTNNBIP1 SPRY1 MYH11 ADAMTS1 BMP6 LMNA PRKAG2 NPAT LGALS3 TGFBR2 FLNA PTPRF NQO1 ADA2 RPL10L ID2 EHF NFAT5 UBE2D3 GATA2 USP15 CBR1 CPT1A ACE PF4 GSTA2 CTNNA2 PAX2 CYFIP2 HOXA11 VDAC1 COL21A1 TGFB1 HPSE2 BMP8B LHX1 BAG6 SOX17 MYLK RPS6KA2 GAS2L2 CHRD BMPR1A TCF21 API5 IGF2 SUN5 RPGRIP1L RAB23 CADPS PLD1 STK11 FOXD2 ITGB4 VAMP5 ANXA4 SRF LEF1 SMURF2 DACT1 DDOST MYOCD TTC39B RUNX2 ACTB OSR1 PYGO1 FMN1 PMAIP1 NFIA USP9X IL5RA DMBT1 ESRRG GDF9 SPECC1L CIRSR GDF11 LIFR BMP3 DCLK1 LMOD1 SLC3A1 BCOR SKI RPS29 UPK1B SPINK5 VANGL1 TP63 AKR1C2 SOX9 SMAD7 UBE2D1 ANXA7 ELF3 ZFYVE16 ROBO2 B9D2 LAMC1 ACVR1 SMO GLI3 TGFBR3 RASGRP3 MKS1 GREM1 VEGFA PTCH1 ENG NAA10 FOXJ1 PTER BMPR2 TBX18 INHA EFR3A DYM TMEM132C MYC RGMA TFCP2L1 RGMB PGK1 ITGA3 CDK1 FSTL1 SNAI2 WFS1 EPHA4 IRX2 BMPR1B KRT4 KCNMA1 CNN3 SMAD9 MPZ TST COPRS TAGLN ACTG1 SLIT2 TGFB3 SMAD6 ILK ITGA8 ZCCHC18 DHRS9 SMAD1 NODAL GPC3 AKR1C1 MRTFA LZTS2 MAPK3 CHTOP TPP1 RARA SACK1G SLC39A5 NUP93 PLXNB2 EMX2 SCARB2 DNPH1 STAT1 SMAD4 LEFTY1 GFRA1 UPK3A RARB DDX5 AMHR2 BDH2 ACVR2B CTSC AXIN1 HTR3A PORCN LEFTY2 CES1 PCNA GATA6 LRP5 CHRDL1 FAT4 GDF7 STRA6 BMP2 MKKS DLG1 RET CLMP GDF15 AMH KRT3 TMEM100 SALL1 ETV4 LAMA5 MRTFB WNT5A SLC33A1 MYO9A CTSB TAGLN2 G2E3 KRAS MEGF8 TOLLIP ZMPSTE24 PDCD4 SH3PXD2A FOXF1 SMG9 HJV ACVR2A BMP7 ACADVL TRAF6 FUZ BMP5 TMEM82 HS6ST1 NF1 EYA1 SMAD5 TGFB2 USP9Y FGFR2 EPHA7 SETBP1 B4GALNT4 BMP4 GSTK1 ITGA6 TSHZ3 WT1 ACTL8 MEF2C
Column: Table_3.XLSX-mRNA_ExpressionLevel_Flag_pass-Index_for_Uropathy_from_Enrichr_database; Table_2.XLSX-mRNA_ExpressionLevel_Flag_pass-Index_for_Uropathy_from_Enrichr_database
Caption: the percentage of alteration. The calculating formula was provided in the Supplementary Tables S2, **S3**  Click here for additional data file

Genes (191): TSPO HOXD10 MARK3 MYO7B TNRC6C TRMT2A FHIP2A MORN1 SOSTDC1 HIRIP3 AFAP1L2 CSGALNACT2 TOX4 CHLSN EWSR1 PPP3CC FBXO2 TP53I3 ZBTB7B NR1I3 NR3C1 SYNE2 CSTF2 OCEL1 ATG13 R3HCC1 SEMA4G CSF2RA ING4 KCNH2 DMKN RBP4 PER2 HRAS PTDSS2 FAM107A PUM1 POLR1C PEX14 DOK7 TGM6 PRKCB TMEM185A DTNB C1orf226 RPL13 MAGEA8 MAZ THOC6 DBI ZDHHC11 EGFL7 CIMIP2C PRR14 MTARC2 TRIP12 XPO6 ZNF417 ZNF557 PCDHB5 APBA2 NOL4 ZNF83 REP15 SEPTIN7 SNRNP200 MDH2 PTPN12 POLR1G MYO1E ZNF213 LAT RBM4B C1R OR52K1 SDHAF3 SLC12A4 KCNH6 MADD FYRD1 NDRG4 MAP7 GSDMB TEAD3 NAT14 EDARADD ALDH3B1 PSRC1 FLACC1 LOX EEF1B2 SLC26A9 DYNC1H1 SHISAL2B LZTS1 RDH5 ARHGEF19 TRABD CLEC10A MED24 VSTM2A FBXO24 DPH1 DLG3 TNN MEIS2 ZNF747 HPCAL1 ATXN7L1 PRSS33 GYG2 TCF7L2 CCDC127 ASCC3 ELOA2 CMKLR1 OPTN SLFNL1 NFATC2 TUBB4A COL24A1 TVP23C CCDC27 TK2 SMOC2 ORMDL3 TOM1L2 NOXA1 FAM131B HSPBP1 CCDC184 NAA20 AASDH ACIN1 IL5RA OR6A2 SUPT5H TMEM250 PYROXD2 RTN4RL1 SEMA6D SORBS1 PUF60 MAPK8IP3 MKNK1 SMARCA4 BTN3A3 VPS26C ATF3 MCFD2 LPIN1 WDR33 KCNN1 HDAC6 RRP1 AOPEP MAGEB1 DDB2 SLC1A2 CBLL1 ZNF638 NDUFAB1 FAAP24 GPR142 SCYL1 B4GALT4 MYCBP2 ZNF398 DMRTB1 RHOG GYS1 PRXL2C LRRC8D TWNK PLA2G15 ATP1A1 AMT TEX10 SEPHS1 C16orf78 CRIP1 EPC2 PIK3R3 BCAR1 CLEC11A MBNL3 DSP PLXNB1 SFTPA1 CLASRP RNF43
Column: Table_2.XLSX-hyper_M_vs_V-Unnamed_10
Caption: was assessed for the percentage of alteration. The calculating formula was provided in the **Supplementary Tables S2**  Click here for additional data file

Genes (30): PPP1R3F UGT1A6 HDX FXYD3 INTS6 CBLN4 LY75-CD302 PTAR1 AQP3 HEATR5B SYNPO UFM1 ANKRD28 OR5H14 TSPAN13 MDM4 KIF20B PTBP1 ATG5 B3GALT2 PHF3 INTU TMIGD3 GNRH2 SPOCK3 MORF4L2 HPGD EDC3 KRT222 PRG4
Column: Table_2.XLSX-hypo_M_vs_V-Unnamed_10
Caption: was assessed for the percentage of alteration. The calculating formula was provided in the **Supplementary Tables S2**  Click here for additional data file

Genes (15): SNAP29 DUSP14 PPIL2 SETD1A C16orf54 PRR14 AP2B1 TRMT2A LAT HIRIP3 ZNF74 MAZ ZCCHC4 SMARCB1 YPEL1
Column: Table_2.XLSX-CNVs-Supplementary_Table_S2_2_Differently_methylated_genes_located_in_the_17q12_16p11_2_22q11_2_and_4p16_3_with_multiple_differently_methylated_peaks
Caption: was assessed for the percentage of alteration. The calculating formula was provided in the **Supplementary Tables S2**  Click here for additional data file

Genes (22): DDOST EFR3A KCND2 LYSMD4 PF4 ESRRG DCLK1 SUN5 SPANXN3 ADA2 TTC39B CXCL1 SOHLH2 B4GALNT4 PMAIP1 UNC13C API5 EFCAB8 POFUT2 CADPS IL5RA CCDC169-SOHLH2
Column: Table_2.XLSX-GeneList_for_Uropathy-Gene_list_for_Uropathy_from_Enrich_Database
Caption: was assessed for the percentage of alteration. The calculating formula was provided in the **Supplementary Tables S2**  Click here for additional data file

Genes (29): TPRG1 KLHL1 POFUT2 RASGRP3 RPS6KA2 IRX2 COL21A1 NQO1 MIS18BP1 COPRS CTSC RPS29 MPZ NFAT5 ADAM19 TMEM82 KCNMA1 RPL10L CTNNA2 OOSP2 G2E3 OOSP1 TMEM132C TENM3 FAT1 PRKAG2 KCNJ3 ST8SIA1 HS6ST1
Column: Table_2.XLSX-GeneList_for_Uropathy-Unnamed_1
Caption: was assessed for the percentage of alteration. The calculating formula was provided in the **Supplementary Tables S2**  Click here for additional data file

Genes (16): GPC4 GPC3 PORCN ROBO2 GREM1 CPT2 B3GLCT VANGL1 ZMPSTE24 AXIN1 LMNA WNT5A FOXC1 EYA1 FUZ UPK3A
Column: Table_2.XLSX-GeneList_for_Uropathy-Unnamed_2
Caption: was assessed for the percentage of alteration. The calculating formula was provided in the **Supplementary Tables S2**  Click here for additional data file

Genes (6): MKS1 KRAS SPECC1L IGF2 STK11 UMPS
Column: Table_2.XLSX-GeneList_for_Uropathy-Unnamed_3
Caption: was assessed for the percentage of alteration. The calculating formula was provided in the **Supplementary Tables S2**  Click here for additional data file

Genes (28): EPHA4 WFS1 GPC4 SOX17 LMOD1 TP63 CHRM3 GLI3 FLNA ACTG2 SETBP1 TBX18 PLD1 BCOR HPSE2 MKKS NAA10 AGTR2 FOXF1 MYH11 MYLK EPHA7 RAB23 GPC3 FOXC1 ACTG1 SIX1 ACTB
Column: Table_2.XLSX-GeneList_for_Uropathy-Unnamed_4
Caption: was assessed for the percentage of alteration. The calculating formula was provided in the **Supplementary Tables S2**  Click here for additional data file

Genes (7): PAX2 FOXJ1 NPHP3 FOXF1 LHX1 SNAI2 OSR1
Column: Table_2.XLSX-GeneList_for_Uropathy-Unnamed_5
Caption: was assessed for the percentage of alteration. The calculating formula was provided in the **Supplementary Tables S2**  Click here for additional data file

Genes (14): BMP4 NPNT OSR1 SOX8 SALL1 FOXC1 WT1 SLIT2 BMP7 ROBO2 FGFR2 TCF21 LHX1 SIX1
Column: Table_2.XLSX-GeneList_for_Uropathy-Unnamed_6
Caption: was assessed for the percentage of alteration. The calculating formula was provided in the **Supplementary Tables S2**  Click here for additional data file

Genes (13): IFT140 PAX2 SOX17 SMO FOXF1 ITGA6 NPHP3 TBX18 SHH BMP4 ITGB4 PTCH1 NUP93
Column: Table_2.XLSX-GeneList_for_Uropathy-Unnamed_7
Caption: was assessed for the percentage of alteration. The calculating formula was provided in the **Supplementary Tables S2**  Click here for additional data file

Genes (6): MYOCD NEUROG1 SRF TIFAB DCANP1 FGFR2
Column: Table_2.XLSX-GeneList_for_Uropathy-Unnamed_8
Caption: was assessed for the percentage of alteration. The calculating formula was provided in the **Supplementary Tables S2**  Click here for additional data file

Genes (74): USP9X LEF1 BMP5 LEFTY2 SMURF1 USP9Y ACVR1 SCX SMAD5 BMP3 CHRDL1 USP15 BMP8B SMAD9 INHA BMPR2 TMEM100 BMP6 MAPK3 HJV GDF7 SLC39A5 SOX8 SACK1G ZCCHC12 ZFYVE16 NOG SKI ACVR2A DDX5 NODAL UBE2D1 SMAD6 GDF9 GDF6 DLX5 ENG BMP8A AMH ACVR2B ZCCHC18 TGFB3 TGFB1 BMP15 BMP7 BMP10 RGMA PDCD4 HFE RGMB TGFB2 GDF10 GDF2 GDF1 SMURF2 RUNX2 TOB1 LEFTY1 ACVRL1 AMHR2 GREM2 MEGF8 BMP2 TGFBR3 SMAD4 SMAD1 SMAD7 BMP4 UBE2D3 FSTL1 GDF15 SLC33A1 BMPR1A BMPR1B
Column: Table_2.XLSX-GeneList_for_Uropathy-Unnamed_9
Caption: was assessed for the percentage of alteration. The calculating formula was provided in the **Supplementary Tables S2**  Click here for additional data file

Genes (7): HEY2 MEF2C MRTFA BMP4 GATA6 MYOCD MRTFB
Column: Table_2.XLSX-GeneList_for_Uropathy-Unnamed_10
Caption: was assessed for the percentage of alteration. The calculating formula was provided in the **Supplementary Tables S2**  Click here for additional data file

Genes (7): FOXF1 NPHP3 NF1 ENG STRA6 PAX2 BMP4
Column: Table_2.XLSX-GeneList_for_Uropathy-Unnamed_11
Caption: was assessed for the percentage of alteration. The calculating formula was provided in the **Supplementary Tables S2**  Click here for additional data file

Genes (11): SHH PDGFA TGFBR2 TBX1 MYC LRP5 STAT1 SOX9 VEGFA FGFR2 CHRD
Column: Table_2.XLSX-GeneList_for_Uropathy-Unnamed_12
Caption: was assessed for the percentage of alteration. The calculating formula was provided in the **Supplementary Tables S2**  Click here for additional data file

Genes (56): OSR1 SIX1 PPARG CPT1A KRT3 UPK1B PCNA LGALS3 PGK1 GSTK1 CBR1 UPK3A TAGLN ELF3 EHF VIL1 TCF21 TPP1 BMP4 TAGLN2 UPK2 CDK1 PIH1D1 CDHR2 WT1 DNPH1 DMBT1 KRT4 FGFR2 ANXA7 ACTL8 AKR1C1 ANXA4 CASP6 HNRNPH3 DHRS9 ACADVL RHCG TOLLIP SPINK5 FN3K CNN3 UPK1A CTSB CES1 AKR1C2 SULT1B1 TST PTER GSTA2 TBX1 GSTA1 VEGFA VDAC1 BDH2 ALDOC
Column: Table_2.XLSX-GeneList_for_Uropathy-Unnamed_13
Caption: was assessed for the percentage of alteration. The calculating formula was provided in the **Supplementary Tables S2**  Click here for additional data file

Genes (10): TSHZ3 AGTR2 PDGFRA FOXC1 ITGA8 DLG1 SPRY1 BMP4 FSTL1 GATA2
Column: Table_2.XLSX-GeneList_for_Uropathy-Unnamed_14
Caption: was assessed for the percentage of alteration. The calculating formula was provided in the **Supplementary Tables S2**  Click here for additional data file

Genes (15): ILK PAX2 LAMA5 EYA1 GFRA1 EMX2 GDF11 FMN1 SALL1 GREM1 CTNNBIP1 ITGA8 AXIN1 LHX1 GDNF
Column: Table_2.XLSX-GeneList_for_Uropathy-Unnamed_15
Caption: was assessed for the percentage of alteration. The calculating formula was provided in the **Supplementary Tables S2**  Click here for additional data file

Genes (21): GATA2 PAX2 GFRA1 TFCP2L1 DLG1 PDGFRA AGTR2 TSHZ3 ROBO2 ITGA8 LZTS2 LAMC1 SLIT2 FSTL1 SCARB2 TBX18 ADAMTS1 FOXD1 SPRY1 DACT1 BMP4
Column: Table_2.XLSX-GeneList_for_Uropathy-Unnamed_18
Caption: was assessed for the percentage of alteration. The calculating formula was provided in the **Supplementary Tables S2**  Click here for additional data file

Genes (7): PDGFRA LZTS2 ROBO2 FOXD1 SIX1 DACT1 DLG1
Column: Table_2.XLSX-GeneList_for_Uropathy-Unnamed_19
Caption: was assessed for the percentage of alteration. The calculating formula was provided in the **Supplementary Tables S2**  Click here for additional data file

Genes (9): PDGFRA LZTS2 AGTR2 DLG1 PAX2 FSTL1 RET BMP4 TSHZ3
Column: Table_2.XLSX-GeneList_for_Uropathy-Unnamed_23
Caption: was assessed for the percentage of alteration. The calculating formula was provided in the **Supplementary Tables S2**  Click here for additional data file

Genes (5): ADAMTS1 DYM PDGFRA SLC3A1 RET
Column: Table_2.XLSX-GeneList_for_Uropathy-Unnamed_24
Caption: was assessed for the percentage of alteration. The calculating formula was provided in the **Supplementary Tables S2**  Click here for additional data file

Genes (7): PDGFRA TSHZ3 CLMP DLG1 BMP4 SCARB2 LIFR
Column: Table_2.XLSX-GeneList_for_Uropathy-Unnamed_25
Caption: was assessed for the percentage of alteration. The calculating formula was provided in the **Supplementary Tables S2**  Click here for additional data file

Genes (6): PDGFRA UPK2 ADAMTS1 RET SLC3A1 DYM
Column: Table_2.XLSX-GeneList_for_Uropathy-Unnamed_26
Caption: was assessed for the percentage of alteration. The calculating formula was provided in the **Supplementary Tables S2**  Click here for additional data file

Genes (13): LZTS2 NPAT SMG9 CHST11 AGTR2 NFIA PAX2 B9D2 PLXNB2 SH3PXD2A VAMP5 SLC25A20 GREB1L
Column: Table_2.XLSX-GeneList_for_Uropathy-Unnamed_27
Caption: was assessed for the percentage of alteration. The calculating formula was provided in the **Supplementary Tables S2**  Click here for additional data file

Genes (11): DLG1 BMP4 TRAF6 SH3PXD2A PAX2 RPGRIP1L FOXC1 CYFIP2 ADAMTS3 B9D2 MYO9A
Column: Table_2.XLSX-GeneList_for_Uropathy-Unnamed_28
Caption: was assessed for the percentage of alteration. The calculating formula was provided in the **Supplementary Tables S2**  Click here for additional data file

Genes (8): SIX1 DACT1 PDGFRA DLG1 ROBO2 FOXD2 FOXD1 LZTS2
Column: Table_2.XLSX-GeneList_for_Uropathy-Unnamed_29
Caption: was assessed for the percentage of alteration. The calculating formula was provided in the **Supplementary Tables S2**  Click here for additional data file

Genes (7): RET CHTOP LIFR FMN1 FOXC1 SPRY1 DACT1
Column: Table_2.XLSX-GeneList_for_Uropathy-Unnamed_30
Caption: was assessed for the percentage of alteration. The calculating formula was provided in the **Supplementary Tables S2**  Click here for additional data file

Genes (15): RET PAX2 ADAMTS3 LZTS2 TSHZ3 DLG1 GAS2L2 NFIA BMP4 VAMP5 SMPD4 AGTR2 CYFIP2 PDGFRA FSTL1
Column: Table_2.XLSX-GeneList_for_Uropathy-Unnamed_31
Caption: was assessed for the percentage of alteration. The calculating formula was provided in the **Supplementary Tables S2**  Click here for additional data file

Genes (5): RET GATA2 DLG1 BMP5 AGTR2
Column: Table_2.XLSX-GeneList_for_Uropathy-Unnamed_32
Caption: was assessed for the percentage of alteration. The calculating formula was provided in the **Supplementary Tables S2**  Click here for additional data file

Genes (27): MEGF8 RET CIRSR TBX18 PAX2 FSTL1 AGTR2 LAMC1 TSHZ3 DACT1 LZTS2 FOXD1 GFRA1 BMP4 RALA ITGA8 SLIT2 DLG5 ROBO2 ADAMTS1 PDGFRA SCARB2 LIFR DLG1 SPRY1 TFCP2L1 GATA2
Column: Table_2.XLSX-GeneList_for_Uropathy-Unnamed_33
Caption: was assessed for the percentage of alteration. The calculating formula was provided in the **Supplementary Tables S2**  Click here for additional data file

Genes (11): BMP4 PDGFRA RET FOXC1 AGTR2 SPRY1 FSTL1 TSHZ3 DLG1 GATA2 ITGA8
Column: Table_2.XLSX-GeneList_for_Uropathy-Unnamed_34
Caption: was assessed for the percentage of alteration. The calculating formula was provided in the **Supplementary Tables S2**  Click here for additional data file

Genes (18): MYBPHL ILK RET GFRA1 AXIN1 FMN1 GDNF ITGA8 GDF11 UNK EYA1 EMX2 SALL1 LAMA5 LHX1 GREM1 PAX2 CTNNBIP1
Column: Table_2.XLSX-GeneList_for_Uropathy-Unnamed_35
Caption: was assessed for the percentage of alteration. The calculating formula was provided in the **Supplementary Tables S2**  Click here for additional data file

Genes (53): AQP2 LHX1 RARB PDGFRA PTPRF SOX9 PAX2 GDNF ROBO2 DLG5 DLG1 ETV4 FOXD1 RET ITGA3 DYM FOXD2 GFRA1 SIX1 EYA1 FAT4 NFIA BAG6 DACT1 BMP7 ITGA8 BMP4 GATA2 LAMC1 ID2 MEGF8 PPP3R1 AGTR2 HPRT1 UPK3A ADAMTS1 SALL1 GREM1 GDF11 HTR3A PYGO2 TSHZ3 UPK2 SCARB2 HOXA11 ILK SLIT2 FMN1 PYGO1 BMP5 SPRY1 RARA ACE
Column: Table_2.XLSX-GeneList_for_Uropathy-Unnamed_36
Caption: was assessed for the percentage of alteration. The calculating formula was provided in the **Supplementary Tables S2**  Click here for additional data file

Genes (54): DLG1 PDGFRA BMP4 ID2 HPRT1 ILK PYGO1 ETV4 EYA1 RET GDF11 PYGO2 BMP5 FOXC1 ROBO2 PPP3R1 LAMC1 SALL1 FMN1 SCARB2 BAG6 ACE GFRA1 SOX9 FOXD2 HOXA11 PTPRF BMP7 UPK2 FAT4 LHX1 UPK3A PAX2 FOXD1 AGTR2 GATA2 MEGF8 GREM1 DACT1 DYM ITGA3 DLG5 AQP2 TSHZ3 SIX1 RARB SPRY1 SLIT2 GDNF HTR3A ADAMTS1 NFIA RARA ITGA8
Column: Table_2.XLSX-GeneList_for_Uropathy-Unnamed_37
Caption: was assessed for the percentage of alteration. The calculating formula was provided in the **Supplementary Tables S2**  Click here for additional data file

Genes (12): METTL3 YTHDF2 TBX18 METTL14 GAPDH SOX2 BMP4 TCF7L2 YTHDC1 FTO ALKBH5 YTHDF1
Column: Table_1.XLSX-Sheet1-Supplementary_Table_S1_Primers_of_mRNA_for_MeRIP_and_qRT-PCR
Caption: sequences with reference to the m6A motif regions of the mRNAs were displayed in **Supplementary Table S1**  Click here for additional data file

Paper: PMC9251069 (part 2 of 2)
